Source: Rummagene, which extracts columns of genes from supplementary tables. Genes are given as human symbols even where the study used another organism, and not in the table's order.

Genes (5): CXCL10 CCL2 CCR1 GAPDH GCH1
Column: dxl078.nxml--Genes

Paper: PMC7108614
